Paper: PMC9029119
Source: Rummagene, which extracts columns of genes from supplementary tables. Genes are given as human symbols even where the study used another organism, and not in the table's order.

Column: life-12-00518.nxml--GENES
Caption: are usually unspecific and can induce other cardiac defects or syndromes, as represented in **Table 1**  Genes and Syndromes associated with BAV5q, 9q34, 13q, 15q25, 1-26, 18qGATA5/GATA4NOS3PDIA2AXIN1NKX2.5EGFRENGTEX26SMAD6NOTCH1FGF8UFD1LHOXA1FNB1ELNACTA2TGFb1/TGFb2FLNBKMT2D, KDM6AKCNJ222q11.2 deletion45 X0 karyotypeCOL3A1LIP2, ELN, GTF2I, GTF2IRD1, and LIMK1
Genes (17): NKX2-5, ACTA2, AXIN1, UFD1, ENG, NOTCH1, TEX26, COL3A1, HOXA1, ELN, NOS3, KCNJ2, FGF8, FLNB, PDIA2, EGFR, SMAD6
